Paper: PMC12477815
Source: Rummagene, which extracts columns of genes from supplementary tables. Genes are given as human symbols even where the study used another organism, and not in the table's order.

Column: 13059_2025_3727_MOESM2_ESM.xlsb-S3-NMD_gene_excluded; 13059_2025_3727_MOESM2_ESM.xlsb-S4-ensembl_gene_id
Genes (130): ABHD16A, ABTB1, ADPRM, AFAP1, AKR1A1, ALDH3A2, ALG3, ARF4, ARFIP2, ARGLU1, ARL16, ATP5F1A, BAX, BRD2, BUD23, C2orf42, CARS1, CCNC, CHTOP, CIRBP, CLTB, CNKSR1, COPS3, CORO1B, COX11, CPNE1, CRTC2, CTSA, CUTC, DAP3, DDX56, DNAJC5, DUSP12, DUT, EEF1B2, EIF2B4, EMC9, EPS8L2, ETHE1, FBXO44, FBXO7, FEZ2, FIBP, FLOT2, FNTA, FYRD1, G6PC3, GADD45B, GALK2, GDE1, GNL3, GRAMD1A, HDHD2, HIBADH, HM13, HNRNPK, HSCB, IDE, IMPA2, KANSL2, LMBR1L, MACROH2A1, MAPKAPK5, MARS1, MCRIP2, MESD, MICAL1, MLST8, MRPL48, MRPL49, MRPS27, MRPS35, MTHFS, NDUFS4, NIT1, NLE1, OSBPL9, PDIA5, PDLIM7, PEA15, PFDN5, PNKP, PRKRIP1, PRP4K, PSPC1, PTS, QDPR, RAB5IF, RABL2B, RFC5, RHBDD2, RNASEK, RNF149, RPS6KB2, SARNP, SCO1, SCPEP1, SLC75A1, SNRNP70, SNRPA1, SNRPB, SNX6, SPSB3, SRSF11, SRSF4, SRSF5, SRSF7, SSR2, SUCO, TATDN1, TBC1D15, TBC1D2, TLK2, TMBIM1, TMED3, TMEM18, TMEM222, TPCN1, TRA2B, TRAPPC4, TXNIP, UBAP2, UBE2D3, VHL, VMP1, VPS28, YIPF3, YWHAE, ZBTB35, ZNF326

Column: 13059_2025_3727_MOESM2_ESM.xlsb-S4-gene_symbol
Genes (129): ABHD16A, ABTB1, ADPRM, AFAP1, AKR1A1, ALDH3A2, ALG3, ARF4, ARFIP2, ARGLU1, ARL16, ATP5F1A, BAX, BRD2, BUD23, C2orf42, CARS1, CCNC, CHTOP, CIRBP, CLTB, CNKSR1, COPS3, CORO1B, COX11, CPNE1, CRTC2, CTSA, CUTC, DAP3, DDX56, DNAJC5, DUSP12, DUT, EEF1B2, EIF2B4, EMC9, EPS8L2, ETHE1, FBXO44, FBXO7, FEZ2, FIBP, FLOT2, FNTA, FYRD1, G6PC3, GADD45B, GALK2, GDE1, GNL3, GRAMD1A, HDHD2, HIBADH, HM13, HNRNPK, HSCB, IDE, IMPA2, KANSL2, LMBR1L, MACROH2A1, MAPKAPK5, MCRIP2, MESD, MICAL1, MLST8, MRPL48, MRPL49, MRPS27, MRPS35, MTHFS, NDUFS4, NIT1, NLE1, OSBPL9, PDIA5, PDLIM7, PEA15, PFDN5, PNKP, PRKRIP1, PRP4K, PSPC1, PTS, QDPR, RAB5IF, RABL2B, RFC5, RHBDD2, RNASEK, RNF149, RPS6KB2, SARNP, SCO1, SCPEP1, SLC75A1, SNRNP70, SNRPA1, SNRPB, SNX6, SPSB3, SRSF11, SRSF4, SRSF5, SRSF7, SSR2, SUCO, TATDN1, TBC1D15, TBC1D2, TLK2, TMBIM1, TMED3, TMEM18, TMEM222, TPCN1, TRA2B, TRAPPC4, TXNIP, UBAP2, UBE2D3, VHL, VMP1, VPS28, YIPF3, YWHAE, ZBTB35, ZNF326

Column: 13059_2025_3727_MOESM2_ESM.xlsb-S9-gene_symbol; 13059_2025_3727_MOESM2_ESM.xlsb-S9-ensembl_gene_id
Genes (110): ACIN1, AFG2A, AKT1, AKT3, ALYREF, AQR, AVEN, BUD13, BUD31, CACTIN, CASC3, CDC40, CNTF, CRNKL1, CWC22, DCK, DDX23, DDX41, DHDH, DHX15, DHX34, DHX38, DHX8, EIF2B4, EIF3D, EIF4A3, ETF1, FADS2, FARSB, FNTA, GAR1, GEMIN5, GNL2, GSTP1, HMOX2, ICE1, IL1RN, INTS3, IPO13, ISY1, MAGOH, MAGOHB, MYNN, NBAS, NINL, NOP58, NRAP, PABPC1, PIK3R3, PLAAT5, PLRG1, PNRC2, PRELID3B, PRPF18, PRPF31, PRPF38A, PRPF4, PSMA1, PSMA2, PSMB1, PSMB3, PSMC3, RBM22, RBM8A, RNPS1, RPS8, SART1, SASH1, SEC13, SF3A1, SF3A3, SF3B1, SF3B2, SF3B3, SF3B4, SF3B5, SF3B6, SFI1, SLU7, SMG1, SMG5, SMG6, SMG7, SMG8, SMG9, SNIP1, SNRNP200, SNRNP70, SNRPB, SNRPC, SNRPD2, SNRPD3, SNRPE, SNRPF, SNU13, SRRM1, SRRM2, SRSF3, TFIP11, TMEM165, U2AF1, UPF1, UPF2, UPF3A, UPF3B, USPL1, WDR55, XAB2, YAE1, ZNHIT6

Column: 13059_2025_3727_MOESM2_ESM.xlsb-S10-Gene_symbol; 13059_2025_3727_MOESM2_ESM.xlsb-S10-ENSEMBL_gene
Genes (250): ABCC8, ACO1, ADM, AKIP1, ANKRD13A, ANO5, ANO9, AP2A2, APBB1, ARFIP2, ART1, ART5, ASCL3, B4GALNT4, BET1L, BRSK2, BTBD10, C11orf16, C11orf21, C11orf42, C11orf58, C12orf76, CALCA, CALCB, CARS1, CAVIN3, CCDC179, CCKBR, CD151, CD81, CDH1, CDHR5, CDKN1C, CEND1, CHID1, CHM, CHRNA10, CIMAP1A, CNGA4, COPB1, CSNK2A3, CSRP3, CTR9, CTSD, CYB5R2, CYP2R1, DBX1, DCHS1, DDX42, DDX54, DEAF1, DENND2B, DENND5A, DKK3, DNHD1, DRD4, DTX1, DUSP8, E2F8, EIF3F, EIF4G2, EPS8L2, ERP29, FAM222A, FANCF, FAR1, FBXO21, FBXW8, FHIP1B, GALNT18, GAS2, GATD1, GIT2, GLTP, GSDMC, GTF2H1, HECTD4, HPS5, HPX, HRAS, HRK, HTATIP2, IFITM1, IFITM10, IFITM2, IFITM3, IFITM5, IGSF22, ILK, INSC, IPO7, IRAG1, IRF7, KCNC1, KCNJ11, KCNQ1, LDHA, LDHAL6A, LDHC, LMO1, LRRC56, LSP1, LYVE1, MAP1LC3B2, MICAL2, MMAB, MOB2, MRGPRE, MRGPRG, MRGPRX1, MRGPRX2, MRGPRX3, MRGPRX4, MRPL17, MRPL23, MUC5AC, MUC5B, MUC6, MVK, MYH1, MYOD1, MYPN, NAA25, NAP1L4, NCR3LG1, NLRP10, NLRP14, NLRP6, NOS1, NRIP3, NUCB2, NUP98, OAS1, OAS2, OAS3, OLFML1, OR10A2, OR10A3, OR10A4, OR10A5, OR2AG1, OR2AG2, OR2D2, OR2D3, OR52B2, OR52W1, OR5P2, OR5P3, OR6A2, OSBPL5, OTOG, OVCH2, PARVA, PDE3B, PGAP2, PHLDA2, PHRF1, PIK3C2A, PKP3, PLEKHA7, PLK3, PNPLA2, POLR2L, PPFIBP2, PRMT3, PSMA1, PSMD13, PTDSS2, PTH, PTPN11, PTPN5, RASAL1, RASSF7, RBMXL2, RFC5, RHOG, RIC3, RIC8A, RNF141, RNFT2, RNH1, RPH3A, RPL27A, RPL6, RPLP2, RPS13, RRAS2, RRP8, SAA1, SAA2, SAA4, SCGB1C1, SCT, SCUBE2, SERGEF, SETDB1, SIGIRR, SIRT3, SLC17A6, SLC25A22, SLC67A1, SLC6A5, SMPD1, SOX6, SPON1, SPRING1, SPTY2D1, STK33, STRIP2, SVIP, SWAP70, SYT8, SYT9, TAF10, TALDO1, TCHP, TESC, TIMM10B, TLX1, TMEM116, TMEM41B, TMEM80, TMEM86A, TMEM9B, TNNI2, TNNT3, TOLLIP, TPP1, TRAFD1, TRIM3, TRIM66, TRPM5, TRPV4, TSG101, TSPAN32, TSPAN4, TSSC4, TUB, UEVLD, USH1C, USP47, WEE1, WSB2, ZBED5, ZDHHC13, ZNF143, ZNF195, ZNF214, ZNF215, ZNF335

Column: 13059_2025_3727_MOESM2_ESM.xlsb-S14-gene_symbol
Genes (64): ABCA2, ADH1B, APCDD1, ATP6V1C2, CD36, CFTR, CHAMP1, CLASP1, CNTLN, COL19A1, COL6A3, CRTC1, CSMD1, DAGLA, DISP3, EPHX2, ESYT3, FAHD1, FIG4, HSPG2, IGDCC4, KCNH3, KCNQ4, KDM6B, KMT2D, LAMC1, LIG4, MAN2A2, MPDZ, MST1, MTCL1, NOD2, NUP153, ODAD1, PDIA2, PHKA2, PLB1, POLR1C, PTPN14, PXDN, PYGM, ROBO1, RYR1, SBF1, SCN4A, SECISBP2L, SKIC2, SLC7A11, SNX19, SON, SYNE1, TANC1, TRAP1, TRDN, TRIM29, TRIP12, USP25, VAV2, VEPH1, VPS13C, WWP2, ZCCHC14, ZNF106, ZNF335

Column: 13059_2025_3727_MOESM2_ESM.xlsb-S15-gene_name
Genes (409): ABI1, ABL2, ACKR3, ACVR1, ACVR1B, ACVR2A, AFF4, AKT1, AKT2, ALK, AMER1, APC, AR, ARHGAP26, ARHGAP35, ARHGEF10, ARHGEF10L, ARHGEF12, ARID1A, ARID1B, ARID2, ASXL1, ASXL2, ATF1, ATM, ATP2B3, ATR, ATRX, AXIN1, AXIN2, B2M, BAP1, BARD1, BAX, BAZ1A, BCL10, BCL11A, BCL2, BCL3, BCL6, BCL9, BCOR, BLM, BRAF, BRCA1, BRCA2, BRD3, BRD4, BRIP1, BTG1, BTG2, BUB1B, CACNA1D, CALR, CAMTA1, CARD11, CASP3, CASP8, CASP9, CBFA2T3, CBFB, CBLB, CCDC6, CCNB1IP1, CCND1, CCND2, CCND3, CCNE1, CD274, CD74, CD79A, CD79B, CDC73, CDH1, CDH10, CDH11, CDK12, CDK4, CDK6, CDKN1B, CDKN2C, CDX2, CEBPA, CHD2, CHD4, CHEK2, CIITA, CLTC, CLTCL1, CNBP, CNTNAP2, CPEB3, CREB1, CREB3L1, CREB3L2, CRTC1, CSMD3, CTCF, CTNNA1, CTNNB1, CUL3, CXCR4, CYLD, DDIT3, DDR2, DDX10, DDX3X, DDX5, DDX6, DEK, DICER1, DNMT3A, DROSHA, EBF1, EED, EGFR, EIF3E, ELF3, ELK4, ELL, EP300, EPS15, ERBB2, ERBB3, ERCC2, ERCC3, ERCC4, ERCC5, ERG, ETNK1, ETV1, ETV4, ETV5, EWSR1, EXT1, EXT2, FANCA, FANCC, FANCD2, FANCE, FANCF, FANCG, FAS, FAT1, FAT4, FBLN2, FBXO11, FCGR2B, FCRL4, FEN1, FGFR1, FGFR2, FGFR3, FGFR4, FH, FHIT, FLCN, FLI1, FLT3, FLT4, FOXA1, FOXP1, FSTL3, FUS, GATA2, GNA11, GNAQ, GNAS, GPC5, GRIN2A, HEY1, HIF1A, HIP1, HLF, HMGA1, HMGA2, HNF1A, HNRNPA2B1, HOXA13, HOXC11, HOXC13, HOXD11, HOXD13, HRAS, ID3, IDH1, IDH2, IGF2BP2, IKBKB, IKZF1, IL6ST, IL7R, JAK2, JUN, KAT6A, KAT6B, KCNJ5, KDM5A, KDM5C, KDR, KEAP1, KIT, KLF6, KMT2A, KMT2C, KRAS, LARP4B, LATS1, LATS2, LEPROTL1, LRIG3, LRP1B, LZTR1, MAF, MAFB, MALT1, MAML2, MAP2K1, MAP2K2, MAPK1, MAX, MDM2, MDM4, MECOM, MED12, MEN1, MET, MGMT, MITF, MLF1, MLH1, MLLT10, MN1, MPL, MSH2, MSH6, MSI2, MTOR, MUTYH, MYB, MYC, MYCL, MYCN, MYD88, MYH9, N4BP2, NAB2, NBN, NCOA2, NCOA4, NCOR1, NCOR2, NDRG1, NF1, NF2, NFATC2, NFKBIE, NPM1, NR4A3, NRAS, NRG1, NT5C2, NTHL1, NTRK3, NUP98, NUTM1, PALB2, PATZ1, PAX3, PBRM1, PBX1, PDGFB, PDGFRA, PDGFRB, PER1, PHF6, PHOX2B, PIK3CA, PIK3R1, PIM1, PLAG1, PLCG1, PML, PMS2, POLD1, POLE, POLG, POT1, POU2AF1, POU5F1, PPARG, PPM1D, PPP2R1A, PPP6C, PRDM1, PRDM16, PRDM2, PREX2, PRF1, PRKACA, PSIP1, PTCH1, PTEN, PTPN11, PTPN13, PTPN6, PTPRB, PTPRD, PTPRK, PTPRT, RAC1, RAD17, RAD51B, RAF1, RANBP2, RARA, RB1, RBM10, REL, RET, RFWD3, RHOH, RNF43, ROBO2, ROS1, RPL22, RSPO2, RSPO3, SBDS, SDHA, SDHAF2, SDHB, SDHC, SDHD, SETBP1, SETD1B, SETD2, SF3B1, SFPQ, SFRP4, SH2B3, SH3GL1, SIRPA, SLC34A2, SMAD2, SMAD3, SMAD4, SMARCA4, SMARCB1, SMARCD1, SMARCE1, SMC1A, SMO, SND1, SOCS1, SOX2, SOX21, SPEN, SPOP, SRC, SRSF2, SRSF3, SSX1, SSX2, STAG1, STAG2, STAT6, STK11, SUFU, SYK, TAF15, TCF7L2, TCL1A, TET2, TFE3, TFEB, TGFBR2, TMEM127, TNFAIP3, TNFRSF14, TNFRSF17, TP53, TPM3, TRAF7, TRIM27, TRIM33, TRRAP, TSC1, TSC2, TSHR, USP44, USP6, USP8, VHL, WIF1, WNK2, WRN, WWTR1, XPA, XPC, XPO1, YWHAE, ZBTB16, ZFHX3, ZMYM3, ZNF331, ZNF521, ZNRF3, ZRSR2
